Paper: PMC4980513
Gene lists read by software from the paper's tables and supplementary files (Rummagene). Names were converted to human gene symbols, whatever the organism studied; row order is not kept.

Column: GRP2016-5984273.nxml--Psychological_status
Caption: The PSQI score in nonimprovement group is significantly higher. Detailed comparison is shown in **Table 2**  The comparison of psychological status in different prognosis groups patientsSCL90F2F3F4F5F6F7F8F9EPQENPSQI total score
Genes (7): ATP5PF F2 F3 F5 F7 F8 F9
